Paper: PMC12457037
Source: Rummagene, which extracts columns of genes from supplementary tables. Genes are given as human symbols even where the study used another organism, and not in the table's order.

Column: rsob.250133.nxml-Table_1-H3_1_variant
Genes (8): H3C10, H3C12, H3C2, H3C3, H3C4, H3C6, H3C7, H3C8
